Paper: PMC13653393
Gene lists read by software from the paper's tables and supplementary files (Rummagene). Names were converted to human gene symbols, whatever the organism studied; row order is not kept.

Column: 40104_2026_1511_MOESM1_ESM.xls-Table_S2-Unnamed_1
Genes (70): ACSL4, AHR, AKT1, ATG5, B2M, BAX, BCL2, BECN1, CASP1, CASP3, CASP8, CASP9, CAT, CLDN2, CLDN3, COX16, CXCL8, CYP1A1, EIF4EBP1, FOXO1, FTH1, GAPDH, GHRL, GPX1, GPX4, HSPA4, IL17A, IL18, IL2, IL22, IRF7, JAM3, MAOA, MAOB, MUC13, MUC2, NFKB1, NLRP3, NOD1, NRF1, OCLN, PYY, RPS6KB1, RPS7, SIRT1, SLC16A1, SLC1A1, SLC1A4, SLC2A1, SLC2A2, SLC5A1, SLC5A8, SLC6A4, SLC7A1, SLC7A11, SLC7A5, SLC7A6, SLC7A9, SOD1, SOD2, TBP, TFAM, TFRC, TICAM1, TJP1, TLR2, TLR3, TLR4, TPH1, YWHAZ

Column: 40104_2026_1511_MOESM1_ESM.xls-Table_S3-Unnamed_1
Genes (61): ACSL4, AHR, AKT1, ATG5, B2M, BAX, BCL2, BECN1, CASP1, CASP3, CASP8, CASP9, CAT, CXCL8, EIF4EBP1, FOXO1, FTH1, GAPDH, GLRX, GLRX5, GPX1, GPX4, GSDMA, IDO2, IL18, IL22, IRF7, KEAP1, KMO, MAOB, MFN1, MFN2, NFKB1, NLRP3, NOD1, NQO1, NRF1, OPA1, RPS6KB1, SIRT1, SLC16A1, SLC1A1, SLC2A2, SLC5A8, SLC6A14, SLC6A19, SLC6A4, SLC7A1, SLC7A11, SLC7A6, SLC7A9, SOD1, SOD2, TBP, TFAM, TFRC, TICAM1, TLR2, TLR3, TLR4, YWHAZ

Column: 40104_2026_1511_MOESM1_ESM.xls-Table_S5-Table_S5_Effects_of_microbial_contact_and_LPS_challenge_on_ileal_gene_expression_profiles
Genes (67): ACSL4, AHR, AKT1, ATG5, BAX, BCL2, BECN1, CASP1, CASP3, CASP8, CASP9, CAT, CLDN2, CLDN3, COX16, CXCL8, CYP1A1, EIF4EBP1, FOXO1, FTH1, GHRL, GPX1, GPX4, HSPA4, IL17A, IL18, IL2, IL22, IRF7, JAM3, MAOA, MAOB, MUC13, MUC2, NFKB1, NLRP3, NOD1, NRF1, OCLN, PIK3CA, PYY, RPS6KB1, SIRT1, SLC16A1, SLC1A1, SLC1A4, SLC2A1, SLC2A2, SLC5A1, SLC5A8, SLC6A4, SLC7A1, SLC7A11, SLC7A5, SLC7A6, SLC7A9, SOD1, SOD2, TFAM, TFRC, TICAM1, TJP1, TLR2, TLR3, TLR4, TNF, TPH1

Column: 40104_2026_1511_MOESM1_ESM.xls-Table_S6-Table_S6_Effects_of_microbial_contact_and_LPS_challenge_on_hepatic_gene_expression_profiles
Genes (59): ACSL4, AHR, AKT1, ATG5, BAX, BCL2, BECN1, CASP1, CASP3, CASP8, CASP9, CAT, CXCL8, EIF4EBP1, FOXO1, FTH1, GLRX, GLRX5, GPX1, GPX4, GSDMA, IDO2, IL18, IL22, IRF7, KEAP1, KMO, MAOB, MFN1, MFN2, NFKB1, NLRP3, NOD1, NQO1, NRF1, OPA1, PIK3CA, RPS6KB1, SIRT1, SLC16A1, SLC1A1, SLC2A2, SLC5A8, SLC6A14, SLC6A19, SLC6A4, SLC7A1, SLC7A11, SLC7A6, SLC7A9, SOD1, SOD2, TFAM, TFRC, TICAM1, TLR2, TLR3, TLR4, TNF
